Paper: PMC3475696
Gene lists read by software from the paper's tables and supplementary files (Rummagene). Names were converted to human gene symbols, whatever the organism studied; row order is not kept.

Column: pone.0047673.s003.doc-0-GENE
Caption: the imputation analysis, no SNP exceeded the region-wide p-value for significance (Figure 2; Supplementary **Table S1**)  Results of the imputation analysis. Only SNPs showing at least suggestive significance in any of the sub-phenotypes are shown. In bold are indicated significant SNPs. (DOC)  Click here for additional data file
Genes (6): FCAMR FCMR IL20 IL24 MAPKAPK2 PIGR
